Paper: PMC13668757
Source: Rummagene, which extracts columns of genes from supplementary tables. Genes are given as human symbols even where the study used another organism, and not in the table's order.

Column: DataSheet1.xlsx-Table_1_significant_gene-metab-gene
Genes (87): ABI3BP, ADAMDEC1, ADH7, AKR1B10, ALDH3A1, ATAD2, ATP2C1, ATP6V0A4, BCAS1, BDH1, BMPR1B, BRCA1, CCDC150, CCDC80, CCL4, CCL5, CCNE2, CD274, CD59, CDHR3, CENPN, CHI3L1, CKAP2, CLEC7A, CXCL12, CXCL17, DIAPH3, DNAH7, DOCK4, DONSON, DUOX1, DUOX2, DYNC2H1, ECT2, FAM149A, FAM3B, FAM81B, FAS, FMO5, GBP1, GBP5, GINS1, GZMB, GZMH, HSPB8, IFIH1, IFNG, IL33, KIF20A, KIF23, LNX1, LTF, MAL, MCM2, ME1, MTHFD1L, NEBL, NPL, NQO1, NRP1, OSBPL6, PACRG, PPL, PPP1R36, PRSS23, PRUNE2, PSAT1, PTGR1, PTPRN2, PTPRZ1, RBL1, RFC3, RIBC2, RRM2, S100P, SCUBE2, SELENBP1, SLC27A6, SLC44A4, SPEF2, STAT1, SYBU, SYNGR1, TFEC, UBE2T, WLS, ZSCAN18

Column: DataSheet2.xlsx-Table_2_significant_gene-metab-gene
Genes (96): ABI3BP, ADAMDEC1, ADH7, AKR1B10, ALDH1L1, ALDH3A1, ARSD, ATAD2, ATF5, ATP2C1, ATP6V0A4, BCAS1, BDH1, BMPR1B, BRCA1, CCDC150, CCDC80, CCL4, CCL5, CCNE2, CD274, CD59, CDH11, CENPN, CHI3L1, CKAP2, CLEC7A, COBL, CWH43, CXCL12, CXCL17, DIAPH3, DNAH7, DOCK4, DONSON, DUOX1, DUOX2, DYNC2H1, ECT2, FAM149A, FAM3B, FAM81B, FAS, FMO5, GALE, GBP1, GBP5, GINS1, GZMB, GZMH, HSPB8, IFIH1, IFNG, IL33, KIF20A, KIF23, LNX1, LTF, MAL, MCM2, ME1, MTHFD1L, NEBL, NPL, NQO1, NRP1, OSBPL6, PACRG, PPL, PRSS23, PRUNE2, PSAT1, PTGR1, PTPRN2, PTPRZ1, RBL1, RFC3, RIBC2, RRM2, S100P, SCNN1A, SCUBE2, SELENBP1, SLC16A9, SLC27A6, SLC44A4, SORBS2, SPAG16, SPEF2, STAT1, SYNGR1, TCEA3, TDO2, TFEC, UBE2T, ZSCAN18

Column: DataSheet3.xlsx-Table_3_significant_gene-metab-gene
Genes (92): ABI3BP, ADAMDEC1, ADH7, AKR1B10, ALDH1L1, ARHGEF37, ARSD, ATAD2, ATP2C1, ATP6V0A4, BCAS1, BDH1, BMPR1B, BRCA1, CCDC150, CCDC80, CCL4, CCL5, CCNE2, CD274, CD59, CDH11, CDHR3, CENPN, CHI3L1, CKAP2, CLEC7A, COBL, CWH43, CXCL12, CXCL17, DIAPH3, DNAH7, DOCK4, DONSON, DUOX1, DUOX2, DYNC2H1, ECT2, FAM149A, FAM3B, FAM81B, FAS, FMO5, GALE, GBP1, GBP5, GZMH, HSPB8, IFIH1, IL33, KIF20A, KIF23, LNX1, LTF, MAL, MCM2, ME1, MTHFD1L, NEBL, NPL, NQO1, NRP1, OSBPL6, PACRG, PPL, PPP1R36, PRSS23, PRUNE2, PSAT1, PTGR1, PTPRN2, PTPRZ1, RBL1, RFC3, RIBC2, RRM2, S100P, SCUBE2, SELENBP1, SLC16A9, SLC44A4, SPAG16, STAT1, SYBU, SYNGR1, TCEA3, TDO2, TFEC, UBE2T, WLS, ZSCAN18

Column: DataSheet5.xlsx-Table_3_2203_metabolism-relate-2203_metabolism-related_genes_from_the_KEGG
Genes (1749): A3GALT2, A4GALT, AACS, AADAT, AANAT, AARS1, AARS2, AASDHPPT, AASS, ABAT, ABHD14A-ACY1, ABHD16A, ABO, ACAA1, ACAA2, ACACA, ACACB, ACAD8, ACADL, ACADM, ACADS, ACADSB, ACADVL, ACAT1, ACAT2, ACER1, ACER2, ACER3, ACHE, ACLY, ACMSD, ACO1, ACO2, ACOD1, ACOT1, ACOT12, ACOT2, ACOT4, ACOT7, ACOT8, ACOX1, ACOX2, ACOX3, ACP1, ACP2, ACP5, ACSBG1, ACSBG2, ACSF3, ACSL1, ACSL3, ACSL4, ACSL5, ACSL6, ACSM1, ACSM2A, ACSM2B, ACSM3, ACSM4, ACSM5, ACSM6, ACSS1, ACSS2, ACSS3, ACY1, ACYP1, ACYP2, ADA, ADA2, ADCY1, ADCY10, ADCY2, ADCY3, ADCY4, ADCY5, ADCY6, ADCY7, ADCY8, ADCY9, ADH1A, ADH1B, ADH1C, ADH4, ADH5, ADH6, ADH7, ADI1, ADK, ADO, ADPGK, ADPRM, ADSL, ADSS1, ADSS2, AFMID, AGA, AGK, AGL, AGMAT, AGPAT1, AGPAT2, AGPAT3, AGPAT4, AGPAT5, AGPS, AGXT, AGXT2, AHCY, AHCYL1, AHCYL2, AK1, AK2, AK3, AK4, AK5, AK6, AK7, AK8, AK9, AKR1A1, AKR1B1, AKR1B10, AKR1B15, AKR1C1, AKR1C2, AKR1C3, AKR1C4, AKR1C8, AKR1D1, AKR7A2, AKR7A3, AKR7L, ALAD, ALAS1, ALAS2, ALDH18A1, ALDH1A1, ALDH1A2, ALDH1A3, ALDH1B1, ALDH1L1, ALDH1L2, ALDH2, ALDH3A1, ALDH3A2, ALDH3B1, ALDH3B2, ALDH4A1, ALDH5A1, ALDH6A1, ALDH7A1, ALDH8A1, ALDH9A1, ALDOA, ALDOB, ALDOC, ALG1, ALG10, ALG10B, ALG11, ALG12, ALG13, ALG14, ALG2, ALG3, ALG5, ALG6, ALG8, ALG9, ALLC, ALOX12, ALOX12B, ALOX15, ALOX15B, ALOX5, ALOXE3, ALPG, ALPI, ALPL, ALPP, AMACR, AMD1, AMDHD1, AMDHD2, AMPD1, AMPD2, AMPD3, AMT, AMY1A, AMY1B, AMY1C, AMY2A, AMY2B, ANPEP, AOC1, AOC2, AOC3, AOX1, APIP, APRT, ARG1, ARG2, ARSA, ARSB, ASAH1, ASAH2, ASH1L, ASL, ASMT, ASMTL, ASNS, ASPA, ASPDH, ASPNAT, ASRGL1, ASS1, ATIC, ATP12A, ATP4A, ATP4B, ATP5F1A, ATP5F1B, ATP5F1C, ATP5F1D, ATP5F1E, ATP5MC1, ATP5MC2, ATP5MC3, ATP5ME, ATP5MF, ATP5MG, ATP5MGL, ATP5PB, ATP5PD, ATP5PF, ATP5PO, ATP6AP1, ATP6V0A1, ATP6V0A2, ATP6V0A4, ATP6V0B, ATP6V0C, ATP6V0D1, ATP6V0D2, ATP6V0E1, ATP6V0E2, ATP6V1A, ATP6V1B1, ATP6V1B2, ATP6V1C1, ATP6V1C2, ATP6V1D, ATP6V1E1, ATP6V1E2, ATP6V1F, ATP6V1G1, ATP6V1G2, ATP6V1G3, ATP6V1H, AUH, AWAT2, AZIN2, B3GALNT1, B3GALNT2, B3GALT1, B3GALT2, B3GALT4, B3GALT5, B3GALT6, B3GAT1, B3GAT2, B3GAT3, B3GLCT, B3GNT2, B3GNT3, B3GNT4, B3GNT5, B3GNT6, B3GNT7, B4GALNT1, B4GALNT2, B4GALNT3, B4GALNT4, B4GALT1, B4GALT2, B4GALT3, B4GALT4, B4GALT5, B4GALT6, B4GALT7, B4GAT1, BAAT, BBOX1, BCAT1, BCAT2, BCKDHA, BCKDHB, BCO1, BDH1, BHMT, BHMT2, BKGD, BLVRA, BLVRB, BPGM, BPNT1, BPNT2, BST1, BTD, C1GALT1, C1GALT1C1, C1GALT1C1L, CA1, CA12, CA13, CA14, CA2, CA3, CA4, CA5A, CA5B, CA6, CA7, CA8, CA9, CAD, CAMKMT, CANT1, CARNMT1, CARNS1, CARS1, CARS2, CAT, CBR1, CBR3, CBR4, CBS, CD38, CDA, CDADC1, CDIPT, CDO1, CDS1, CDS2, CEL, CEPT1, CERK, CERS1, CERS2, CERS3, CERS4, CERS5, CERS6, CES1, CES2, CH25H, CHAC1, CHAC2, CHAT, CHDH, CHIA, CHIT1, CHKA, CHKB, CHPF, CHPF2, CHPT1, CHST1, CHST10, CHST11, CHST12, CHST13, CHST14, CHST15, CHST2, CHST3, CHST4, CHST6, CHST7, CHST8, CHST9, CHSY1, CHSY3, CHURC1-FNTB, CISD1, CKB, CKM, CKMT1A, CKMT1B, CKMT2, CLYBL, CMAS, CMPK1, CMPK2, CNDP1, CNDP2, CNPY3-GNMT, COASY, COLGALT1, COLGALT2, COMT, COQ2, COQ3, COQ4, COQ5, COQ6, COQ7, COX10, COX11, COX15, COX17, COX4I1, COX4I2, COX5A, COX5B, COX6A1, COX6A2, COX6B1, COX6B2, COX6C, COX7A1, COX7A2, COX7A2L, COX7B, COX7B2, COX7C, COX8A, COX8C, COXFA4, COXFA4L2, CP, CPOX, CPS1, CPT1A, CPT1B, CPT1C, CPT2, CRLS1, CRPPA, CRYL1, CS, CSAD, CSGALNACT1, CSGALNACT2, CTH, CTPS1, CTPS2, CYB5R1, CYB5R2, CYB5R3, CYB5R4, CYB5R5, CYC1, CYCS, CYP11A1, CYP11B1, CYP11B2, CYP17A1, CYP19A1, CYP1A1, CYP1A2, CYP1B1, CYP21A2, CYP24A1, CYP26A1, CYP26B1, CYP26C1, CYP27A1, CYP27B1, CYP27C1, CYP2A13, CYP2A6, CYP2A7, CYP2B6, CYP2C18, CYP2C19, CYP2C8, CYP2C9, CYP2D6, CYP2D7, CYP2E1, CYP2F1, CYP2J2, CYP2R1, CYP2S1, CYP2U1, CYP2W1, CYP39A1, CYP3A4, CYP3A5, CYP3A7, CYP3A7-CYP3A51P, CYP46A1, CYP4F2, CYP4F3, CYP4F8, CYP51A1, CYP7A1, CYP7B1, CYP8B1, DAD1, DAO, DARS1, DARS2, DBH, DBT, DCK, DCT, DCTD, DCTPP1, DCXR, DDC, DDO, DDOST, DEGS1, DEGS2, DERA, DGAT1, DGAT2, DGKA, DGKB, DGKD, DGKE, DGKG, DGKH, DGKI, DGKK, DGKQ, DGKZ, DGLUCY, DGUOK, DHCR24, DHCR7, DHDDS, DHDH, DHFR, DHFR2, DHODH, DHRS11, DHRS3, DHRS4, DHRS4L2, DHRS9, DHRSX, DHTKD1, DLAT, DLD, DLST, DMGDH, DNMT1, DNMT3A, DNMT3B, DOLK, DOLPP1, DOT1L, DPAGT1, DPM1, DPM2, DPM3, DPYD, DPYS, DSE, DSEL, DTYMK, DUT, EARS2, EBP, ECHDC1, ECHS1, ECI1, ECI2, EHHADH, EHMT1, EHMT2, ELOVL1, ELOVL2, ELOVL3, ELOVL4, ELOVL5, ELOVL6, ELOVL7, ENGASE, ENO1, ENO2, ENO3, ENO4, ENOPH1, ENOSF1, ENPP1, ENPP2, ENPP3, ENPP4, ENPP6, ENPP7, ENTPD1, ENTPD2, ENTPD3, ENTPD4, ENTPD5, ENTPD6, ENTPD8, EOGT, EPHX1, EPHX2, EPRS1, ETHE1, ETNK1, ETNK2, ETNPPL, EXT1, EXT2, EXTL1, EXTL2, EXTL3, EZH1, EZH2, FADS2, FAH, FAHD1, FAHD2A, FAHD2B, FARS2, FARSA, FARSB, FASN, FBP1, FBP2, FCSK, FDFT1, FDPS, FECH, FGGY, FH, FHIT, FIG4, FKRP, FKTN, FLAD1, FMO1, FMO2, FMO3, FMO4, FMO5, FNTA, FNTB, FOLH1, FPGS, FPGT, FTCD, FTH1, FTL, FTMT, FUCA1, FUCA2, FUOM, FUT1, FUT2, FUT3, FUT4, FUT5, FUT6, FUT7, FUT8, FUT9, FXN, G6PC1, G6PC2, G6PC3, G6PD, GAA, GAD1, GAD2, GADL1, GAL3ST1, GALC, GALE, GALK1, GALK2, GALM, GALNS, GALNT1, GALNT10, GALNT11, GALNT12, GALNT13, GALNT14, GALNT15, GALNT16, GALNT17, GALNT18, GALNT2, GALNT3, GALNT4, GALNT5, GALNT6, GALNT7, GALNT8, GALNT9, GALNTL5, GALNTL6, GALT, GAMT, GANAB, GANC, GAPDH, GAPDHS, GARS1, GART, GATB, GATC, GATM, GBA1, GBA2, GBA3, GBE1, GBGT1, GCAT, GCDH, GCH1, GCK, GCLC, GCLM, GCNT1, GCNT2, GCNT3, GCNT4, GCSH, GDA, GDPD1, GDPD3, GDPD5, GFPT1, GFPT2, GFUS, GGCT, GGCX, GGH, GGPS1, GGT1, GGT5, GGT6, GGT7, GK, GK2, GK3, GLA, GLB1, GLCE, GLDC, GLO1, GLS, GLS2, GLUD1, GLUD2, GLUL, GLYCTK, GM2A, GMDS, GMPPA, GMPPB, GMPR, GMPR2, GMPS, GNE, GNMT, GNPAT, GNPDA1, GNPDA2, GNPNAT1, GNS, GOT1, GOT1L1, GOT2, GPAA1, GPAM, GPAT2, GPAT3, GPAT4, GPCPD1, GPD1, GPD1L, GPD2, GPHN, GPI, GPLD1, GPT, GPT2, GPX1, GPX2, GPX3, GPX4, GPX5, GPX6, GPX7, GPX8, GRHPR, GSR, GSS, GSTA1, GSTA2, GSTA3, GSTA4, GSTA5, GSTK1, GSTM1, GSTM2, GSTM3, GSTM4, GSTM5, GSTO1, GSTO2, GSTP1, GSTT1, GSTT2, GSTT2B, GSTT4, GSTZ1, GUCY1A1, GUCY1A2, GUCY1B1, GUCY2C, GUCY2D, GUCY2F, GUK1, GUSB, GXYLT1, GXYLT2, GYG1, GYG2, GYS1, GYS2, H6PD, HAAO, HACD1, HACD2, HACD3, HACD4, HADH, HADHA, HADHB, HAGH, HAL, HAO1, HAO2, HARS1, HARS2, HCCS, HDC, HDDC2, HDDC3, HEPH, HEPHL1, HEXA, HEXB, HEXD, HGD, HGSNAT, HIBADH, HIBCH, HK1, HK2, HK3, HKDC1, HLCS, HMBS, HMGCL, HMGCLL1, HMGCR, HMGCS1, HMGCS2, HMOX1, HMOX2, HNMT, HOGA1, HPD, HPGD, HPGDS, HPRT1, HPSE, HPSE2, HS2ST1, HS3ST1, HS3ST2, HS3ST3A1, HS3ST3B1, HS3ST5, HS6ST1, HS6ST2, HS6ST3, HSD11B1, HSD11B1L, HSD11B2, HSD17B1, HSD17B10, HSD17B11, HSD17B12, HSD17B14, HSD17B2, HSD17B3, HSD17B4, HSD17B6, HSD17B7, HSD17B8, HSD3B1, HSD3B2, HSD3B7, HTD2, HYAL1, HYAL2, HYAL3, HYAL4, HYI, HYKK, IARS1, IARS2, ICMT, IDH1, IDH2, IDH3A, IDH3B, IDH3G, IDI1, IDI2, IDNK, IDO1, IDO2, IDS, IDUA, IL4I1, IMPA1, IMPA2, IMPDH1, IMPDH2, INMT, INPP1, INPP4A, INPP4B, INPP5A, INPP5B, INPP5D, INPP5E, INPP5F, INPP5J, INPP5K, INPPL1, IP6K1, IP6K2, IP6K3, IPMK, IPPK, ISYNA1, ITPA, ITPK1, ITPKA, ITPKB, ITPKC, IVD, JMJD7-PLA2G4B, KARS1, KDSR, KHK, KL, KMO, KMT2A, KMT2B, KMT2C, KMT2D, KMT2E, KMT5A, KMT5B, KMT5C, KRTCAP2, KYAT1, KYAT3, KYNU, L2HGDH, L3HYPDH, LACC1, LALBA, LANCL1, LAP3, LARGE1, LARGE2, LARS1, LARS2, LBR, LCAT, LCLAT1, LCT, LDHA, LDHAL6A, LDHAL6B, LDHB, LDHC, LDHD, LFNG, LHPP, LIAS, LIPA, LIPC, LIPF, LIPG, LIPT1, LIPT2, LOC102724197, LPCAT1, LPCAT2, LPCAT3, LPCAT4, LPGAT1, LPIN1, LPIN2, LPIN3, LPL, LRAT, LRTOMT, LSS, LTA4H, LTC4S, LYPLA1, LYPLA2, MAGT1, MAN1A1, MAN1A2, MAN1B1, MAN1C1, MAN2A1, MAN2A2, MAN2B1, MAN2B2, MAN2C1, MANBA, MAOA, MAOB, MARS1, MARS2, MAT1A, MAT2A, MAT2B, MBLAC2, MBOAT1, MBOAT2, MBOAT7, MCAT, MCCC1, MCCC2, MCEE, MDH1, MDH2, ME1, ME2, ME3, MECOM, MECR, MFNG, MGAM, MGAM2, MGAT1, MGAT2, MGAT3, MGAT4A, MGAT4B, MGAT4C, MGAT4D, MGAT5, MGAT5B, MGLL, MGST1, MGST2, MGST3, MIF, MINPP1, MIOX, MLYCD, MMAB, MMUT, MOCOS, MOCS1, MOCS2, MOGAT1, MOGAT2, MOGAT3, MOGS, MPI, MPO, MPPE1, MPST, MRI1, MSMO1, MT-ATP6, MT-ATP8, MT-CO1, MT-CO2, MT-CO3, MT-CYB, MT-ND1, MT-ND2, MT-ND3, MT-ND4, MT-ND4L, MT-ND5, MT-ND6, MTAP, MTFMT, MTHFD1, MTHFD1L, MTHFD2, MTHFD2L, MTHFR, MTHFS, MTM1, MTMR1, MTMR14, MTMR2, MTMR3, MTMR4, MTMR6, MTMR7, MTMR8, MTR, MVD, MVK, NADK, NADK2, NADSYN1, NAGA, NAGK, NAGLU, NAGS, NAMPT, NANP, NANS, NAPRT, NARS1, NARS2, NAT1, NAT2, NAT8, NDST1, NDST2, NDST3, NDST4, NDUFA1, NDUFA10, NDUFA11, NDUFA12, NDUFA13, NDUFA2, NDUFA3, NDUFA5, NDUFA6, NDUFA7, NDUFA8, NDUFA9, NDUFAB1, NDUFB1, NDUFB10, NDUFB11, NDUFB2, NDUFB3, NDUFB4, NDUFB5, NDUFB6, NDUFB7, NDUFB8, NDUFB9, NDUFC1, NDUFC2, NDUFC2-KCTD14, NDUFS1, NDUFS2, NDUFS3, NDUFS4, NDUFS5, NDUFS6, NDUFS7, NDUFS8, NDUFV1, NDUFV2, NDUFV3, NEU1, NEU2, NEU3, NEU4, NFS1, NIT2, NME1, NME1-NME2, NME2, NME3, NME4, NME6, NME7, NMNAT1, NMNAT2, NMNAT3, NMRK1, NMRK2, NNMT, NNT, NOS1, NOS2, NOS3, NPL, NPR1, NPR2, NQO1, NSD1, NSD2, NSD3, NSDHL, NT5C, NT5C1A, NT5C1B, NT5C1B-RDH14, NT5C2, NT5C3A, NT5C3B, NT5DC4, NT5E, NT5M, NTPCR, NUDT12, NUDT13, NUDT16, NUDT2, NUDT5, NUDT9, NUS1, OAT, OCRL, ODC1, OGDH, OGDHL, OGT, OLAH, OPLAH, OST4, OSTC, OTC, OXCT1, OXCT2, OXSM, P4HA1, P4HA2, P4HA3, PAFAH1B1, PAFAH1B2, PAFAH1B3, PAFAH2, PAH, PAICS, PANK1, PANK2, PANK3, PAPSS1, PAPSS2, PARS2, PC, PCBD1, PCBD2, PCCA, PCCB, PCK1, PCK2, PCYOX1, PCYT1A, PCYT1B, PCYT2, PDE10A, PDE11A, PDE1A, PDE1B, PDE1C, PDE2A, PDE3A, PDE3B, PDE4A, PDE4B, PDE4C, PDE4D, PDE5A, PDE6A, PDE6B, PDE6C, PDE6D, PDE6G, PDE6H, PDE7A, PDE7B, PDE8A, PDE8B, PDE9A, PDHA1, PDHA2, PDHB, PDSS1, PDSS2, PDXK, PDXP, PEDS1, PEDS1-UBE2V1, PEMT, PFAS, PFKFB1, PFKFB2, PFKFB3, PFKFB4, PFKL, PFKM, PFKP, PGAM1, PGAM2, PGAM4, PGAP1, PGAP2, PGAP3, PGAP4, PGD, PGK1, PGK2, PGLS, PGM1, PGM2, PGM2L1, PGM3, PGP, PGS1, PHGDH, PHOSPHO1, PHOSPHO2, PHYKPL, PI4K2A, PI4K2B, PI4KA, PI4KB, PIGA, PIGB, PIGC, PIGF, PIGG, PIGH, PIGK, PIGL, PIGM, PIGN, PIGO, PIGP, PIGQ, PIGS, PIGT, PIGU, PIGV, PIGW, PIGX, PIGY, PIGZ, PIK3C2A, PIK3C2B, PIK3C2G, PIK3C3, PIK3CA, PIK3CB, PIK3CD, PIK3CG, PIKFYVE, PIP4K2A, PIP4K2B, PIP4K2C, PIP5K1A, PIP5K1B, PIP5K1C, PIP5KL1, PIPOX, PISD, PKLR, PKM, PLA1A, PLA2G10, PLA2G12A, PLA2G12B, PLA2G15, PLA2G1B, PLA2G2A, PLA2G2C, PLA2G2D, PLA2G2E, PLA2G2F, PLA2G3, PLA2G4A, PLA2G4B, PLA2G4C, PLA2G4D, PLA2G4E, PLA2G4F, PLA2G5, PLA2G6, PLA2G7, PLAAT2, PLAAT3, PLB1, PLCB1, PLCB2, PLCB3, PLCB4, PLCD1, PLCD3, PLCD4, PLCE1, PLCG1, PLCG2, PLCH1, PLCH2, PLCZ1, PLD1, PLD2, PLD3, PLD4, PLOD1, PLOD2, PLOD3, PLPP1, PLPP2, PLPP3, PLPP4, PLPP5, PMM1, PMM2, PMVK, PNLIP, PNLIPRP1, PNLIPRP2, PNLIPRP3, PNMT, PNP, PNPLA2, PNPLA3, PNPLA4, PNPLA6, PNPLA7, PNPO, POC1B-GALNT4, POFUT1, POFUT2, POFUT3, POFUT4, POGLUT1, POMGNT1, POMGNT2, POMK, POMT1, POMT2, PPA1, PPA2, PPAT, PPCDC, PPCS, PPIP5K1, PPIP5K2, PPOX, PPT1, PPT2, PRDM16, PRDM2, PRDM6, PRDM7, PRDM9, PRDX6, PRODH, PRODH2, PRPS1, PRPS1L1, PRPS2, PRUNE1, PRXL2B, PSAP, PSAPL1, PSAT1, PSPH, PSTK, PTDSS1, PTDSS2, PTEN, PTGDS, PTGES, PTGES2, PTGES3, PTGIS, PTGR1, PTGR2, PTGR3, PTGS1, PTGS2, PTS, PYCR1, PYCR2, PYCR3, PYGB, PYGL, PYGM, QARS1, QDPR, QPRT, QRSL1, RARS1, RARS2, RBKS, RCE1, RDH10, RDH11, RDH12, RDH13, RDH16, RDH5, RDH8, RENBP, RETSAT, RFK, RFNG, RGN, RIMKLA, RIMKLB, RIPPLY2-CYB5R4, RPE, RPE65, RPEL1, RPIA, RPN1, RPN2, RRM1, RRM2, RRM2B, RXYLT1, SACM1L, SAMD8, SARDH, SARM1, SARS1, SARS2, SAT1, SAT2, SC5D, SCLY, SCP2, SDHA, SDHB, SDHC, SDHD, SDR16C5, SDS, SDSL, SELENBP1, SELENOI, SEPHS1, SEPHS2, SEPSECS, SETD1A, SETD1B, SETD2, SETD7, SETDB1, SETDB2, SETMAR, SGMS1, SGMS2, SGPL1, SGPP1, SGPP2, SGSH, SHMT1, SHMT2, SHPK, SI, SIRT1, SIRT2, SIRT3, SIRT4, SIRT5, SIRT6, SIRT7, SLC27A5, SLC33A1, SMOX, SMPD1, SMPD2, SMPD3, SMPD4, SMS, SMYD1, SMYD2, SMYD3, SOAT1, SOAT2, SORD, SPAM1, SPHK1, SPHK2, SPR, SPTLC1, SPTLC2, SPTLC3, SQLE, SQOR, SRD5A1, SRD5A2, SRD5A3, SRM, SRR, ST20-MTHFS, ST3GAL1, ST3GAL2, ST3GAL3, ST3GAL4, ST3GAL5, ST3GAL6, ST6GAL1, ST6GAL2, ST6GALNAC1, ST6GALNAC2, ST6GALNAC3, ST6GALNAC4, ST6GALNAC5, ST6GALNAC6, ST8SIA1, ST8SIA5, STS, STT3A, STT3B, SUCLA2, SUCLG1, SUCLG2, SULT1E1, SULT2A1, SULT2B1, SUOX, SUV39H1, SUV39H2, SYNJ1, SYNJ2, TAFAZZIN, TALDO1, TARS1, TARS2, TARS3, TAT, TBXAS1, TCIRG1, TDO2, TECR, TGDS, TH, THEM4, THEM5, THTPA, TIGAR, TK1, TK2, TKFC, TKT, TKTL1, TKTL2, TM7SF2, TMEM258, TMEM68, TMEM86A, TMEM86B, TMLHE, TOMT, TPH1, TPH2, TPI1, TPK1, TPMT, TPO, TREH, TRNP1, TST, TUSC3, TXNDC12, TXNRD1, TXNRD2, TXNRD3, TYMP, TYMS, TYR, TYRP1, UAP1, UAP1L1, UCK1, UCK2, UCKL1, UGCG, UGDH, UGP2, UGT1A1, UGT1A10, UGT1A3, UGT1A4, UGT1A5, UGT1A6, UGT1A7, UGT1A8, UGT1A9, UGT2A1, UGT2A2, UGT2A3, UGT2B10, UGT2B11, UGT2B15, UGT2B17, UGT2B28, UGT2B4, UGT2B7, UGT8, UMPS, UPB1, UPP1, UPP2, UQCR10, UQCR11, UQCRB, UQCRC1, UQCRC2, UQCRFS1, UQCRH, UQCRHL, UQCRQ, URAD, UROC1, UROD, UROS, UST, UXS1, VARS1, VARS2, VKORC1, VKORC1L1, VNN1, VNN2, WARS1, WARS2, XDH, XXYLT1, XYLB, XYLT1, XYLT2, YARS1, YARS2, ZMPSTE24

Column: DataSheet5.xlsx-Table_3_2203_metabolism-relate-25_genes
Genes (25): ADH7, AK9, AKR1B10, ALDH1L1, ALDH3A1, ATP6V0A4, BDH1, CTPS1, FMO5, GALE, GALNT11, GPAT3, LPL, ME1, MTHFD1L, NPL, NQO1, PLCB1, PSAT1, PTGDS, PTGR1, RRM2, SELENBP1, TDO2, TK1

Column: DataSheet6.xlsx-CD4_T_cells-gene
Genes (74): ALDOA, ARHGDIB, ARPC2, ATP5F1E, ATP5MC2, CCL3, CD160, CD38, CD7, CD74, CDKN2A, CEMIP2, CLDND1, CMC1, CRIP1, CXCL13, DUSP4, DUSP5, FABP5, FOS, GADD45B, GALM, GBP1, GEM, GLIPR1, GNLY, GPX1, GSTP1, GZMB, H2AJ, H2AZ1, HLA-B, HLA-DQA1, HLA-DQB1, HLA-DRB1, HLA-DRB5, HMGN2, HSPB1, IRF8, JUN, KIR2DL4, LDHB, MIF, MS4A6A, MT1E, MT1F, MT1X, MT2A, MYL6, NFKBIZ, PLEK, PSME2, PSTPIP2, RBM38, RPL36A, RPL38, RPS21, RPS26, RPS27, RPS29, S100A4, SERPINB1, SGK1, SH2D2A, SQSTM1, STAT3, SUB1, TENT5C, TIMP1, TPI1, TSC22D1, TUBA1B, TUBB, TYROBP

Column: DataSheet6.xlsx-γδ_T_cells-gene
Genes (105): ACTG1, ALDOA, ATP5F1E, ATP5MC3, BTG1, C12orf75, CCL3, CCL5, CD38, CD3E, CD44, CD7, CD74, CDKN2A, CEBPD, CENPF, CFH, CHCHD2, CMC1, COMMD6, CTSW, CXCL13, CXCR4, DDIT4, DIPK2A, DUT, EGR1, ENO1, EZR, FCGR3A, GABARAP, GAPDH, GZMH, H2AZ1, H3-3A, H4C3, HLA-B, HLA-DPB1, HLA-DQB1, HMGB1, HMGB2, HMGN2, HOPX, HPGD, HSP90AA1, IFITM1, IFITM2, IL32, ITM2C, KRT81, LDHA, LDHB, LGALS1, LSP1, MIF, MKI67, MT-ND1, MT1E, MT1X, MT2A, NKG7, NME2, NPC2, NPM1, NUCLEOLIN, PCLAF, PLAAT4, PPIB, PRDX1, PSTPIP2, RAN, RPL36A, RPL4, RPL7, RPS2, RPS21, RPS26, RPS27, RPS29, RRM2, S100A4, SERBP1, SGK1, SLC25A5, SLC25A6, SRSF7, STMN1, SUMO2, TESC, TPI1, TRIM22, TTN, TUBA1B, TUBA4A, TUBB, TUBB4B, TXN, TYMS, TYROBP, UBE2C, UCP2, VAMP2, VCAM1, VIM, YBX1

Column: DataSheet6.xlsx-NK_cells-gene
Genes (22): ANXA1, BTG1, CCL4, CCL4L2, CCL5, CITED2, CRIP1, DDIT4, DUSP2, FOS, FOSB, H2AC6, KLF6, LDHA, LGALS1, MT1E, MT1X, MT2A, MYADM, RPS27, TUBA1A, ZNF331
